Paper: PMC12443570
Source: Rummagene, which extracts columns of genes from supplementary tables. Genes are given as human symbols even where the study used another organism, and not in the table's order.

Column: fphar-16-1613438.nxml-TABLE_1-Gene
Genes (7): CACNA1C GAPDH KCND2 KCND3 KCNE1 KCNH2 KCNIP2
